Source: Rummagene, which extracts columns of genes from supplementary tables. Genes are given as human symbols even where the study used another organism, and not in the table's order.

Genes (5): BAG6, C6orf47, CLIC1, GPANK1, PRB3
Column: main.nxml-Table_1-Notation_1

Paper: PMC11408800
